Paper: PMC11599095
Source: Rummagene, which extracts columns of genes from supplementary tables. Genes are given as human symbols even where the study used another organism, and not in the table's order.

Column: viruses-16-01733.nxml-Table_1-Abbreviation
Genes (20): NLRP3, RIPK1, NLRC5, CASP8, CASP4, FADD, ZBP1, CASP7, IRF1, NLRP12, GSDMD, CASP3, CASP9, MLKL, CASP6, RIPK3, AIM2, GSDME, CASP1, CASP5
